Source: Rummagene, which extracts columns of genes from supplementary tables. Genes are given as human symbols even where the study used another organism, and not in the table's order.

Genes (1716): AANAT, AARS1, AARS2, ABCA6, ABCA7, ABCC3, ABCC5, ABHD11, ABI1, ABL2, ACADS, ACAP1, ACAP2, ACCS, ACKR2, ACOT1, ACP6, ACSF3, ACSS2, ACTR8, ACVR1B, ADA2, ADAM22, ADAM33, ADAMTS13, ADAMTS14, ADAMTS18, ADAT1, ADGRL4, ADHFE1, ADM, AFG2B, AGA, AGAP4, AGL, AHNAK2, AK8, AK9, AKAP11, AKAP3, AKR1B1, AKR1C1, AKR1C2, AKR1C3, AKT1S1, AKT2, ALB, ALDH16A1, ALDH1A1, ALDH7A1, ALDH8A1, ALG8, ALMS1, ALOX15B, AMACR, AMIGO1, AMOTL2, AMPD3, AMPH, AMY2A, ANAPC4, ANKAR, ANKMY1, ANKMY2, ANKRD18A, ANKRD23, ANKRD27, ANKRD30B, ANKRD30BL, ANKRD45, ANKRD49, ANKRD65, ANO5, ANO7, ANXA1, ANXA11, ANXA5, AP2S1, AP3B1, AP3S2, AP4M1, APC2, APIP, APOC3, AQP5, AQP7, ARF4, ARFGAP2, ARFIP1, ARHGAP10, ARHGAP30, ARHGAP35, ARHGEF19, ARHGEF39, ARHGEF7, ARIH2, ARL16, ARL17A, ARL17B, ARL4D, ARL5C, ARL6IP5, ARL8A, ARMH1, ARMH4, ARNT, ARSA, AS3MT, ASAH2, ASB16, ASCL5, ASNSD1, ATAD3C, ATG10, ATG14, ATIC, ATL2, ATOH8, ATP10B, ATP23, ATP5PD, ATP6V0E2, ATP6V1B1, ATP6V1E2, ATP6V1G2, ATP6V1H, ATPAF2, B3GAT3, BAG2, BAG6, BAIAP3, BATF2, BATF3, BBS10, BBS9, BCL2L1, BCL2L2-PABPN1, BCO2, BEND6, BHLHA15, BHMT, BICC1, BKGD, BLOC1S2, BLOC1S3, BLTP3A, BNIP1, BNIP3L, BOLA1, BPHL, BRICD5, BRINP3, BRMS1, BTBD1, BTD, BTN3A2, BTN3A3, BUD13, C11orf16, C11orf42, C12orf60, C14orf93, C17orf75, C19orf33, C19orf47, C19orf53, C1GALT1, C1QL4, C1QTNF6, C1QTNF9, C1S, C1orf159, C1orf50, C20orf203, C2orf80, C3orf70, C4A, C4orf33, C6orf163, C9orf40, C9orf43, CA11, CABCOCO1, CACFD1, CACNA1B, CACNA2D1, CADM4, CALB1, CALHM6, CAMK2N2, CAMLG, CAPN13, CAPN9, CAPZA1, CARD10, CARM1, CARS2, CASP7, CAST, CATSPERZ, CBLL1, CBLN3, CBR4, CCBE1, CCDC127, CCDC154, CCDC163, CCDC169, CCDC171, CCDC174, CCDC190, CCDC25, CCDC28A, CCDC32, CCDC40, CCDC66, CCDC71L, CCDC8, CCDC82, CCDC85A, CCDC88A, CCDC88C, CCDC9, CCZ1B, CD151, CD163L1, CD4, CD46, CD6, CD82, CDC37L1, CDC7, CDH6, CDHR3, CDK10, CDK2AP2, CDK3, CDK4, CDS2, CEACAM19, CENPC, CENPP, CENPV, CEP104, CEP192, CEP85, CEP97, CERS5, CES1, CFAP91, CFI, CFL2, CHAF1A, CHCHD1, CHCHD2, CHCT1, CHD8, CHRM5, CHRNA5, CHRNE, CHST10, CHURC1, CIB2, CISH, CKAP2, CLBA1, CLDN9, CLEC12B, CLEC18A, CLEC1A, CLHC1, CLNS1A, CLXN, CMPK1, CMTM1, CMTM5, CNDP2, CNGA1, CNKSR1, CNNM1, CNNM4, CNOT6L, CNTN4, COL16A1, COL28A1, COL5A3, COL6A1, COLEC11, COLGALT2, COMMD2, COPA, COPE, COQ6, COQ7, CORO2A, CORO7, COX11, COX7A1, CPNE1, CPNE8, CPOX, CPSF1, CPT1B, CPXM1, CRCP, CRELD1, CRIPT, CRIPTO, CRISPLD1, CRYAB, CRYBB2, CRYL1, CRYZ, CSF1R, CSGALNACT1, CSGALNACT2, CTDNEP1, CTNNA3, CTNNB1, CTNS, CWC25, CWF19L1, CYB561, CYBC1, CYBRD1, CYP24A1, CYP2C8, CYP2D6, CYP3A5, CZIB, D2HGDH, DAGLB, DARS2, DBF4B, DCAF7, DCAKD, DCBLD1, DCHS1, DCLRE1C, DCST2, DCT, DDB2, DDO, DDX11, DDX31, DDX42, DDX43, DDX55, DECR2, DGCR2, DGCR6, DGKG, DGUOK, DHFR, DHODH, DHRS1, DHRS11, DHRS4, DHRS4L2, DIDO1, DIO3, DKK2, DKK3, DLD, DLG1, DLX5, DMTN, DNA2, DNAH6, DNAH7, DNAJC15, DNAJC18, DNAJC3, DOCK5, DOCK9, DPCD, DPM2, DPP10, DPY30, DRAM2, DRC8, DRICH1, DSCC1, DSTYK, DTD1, DTNB, DTYMK, DUS2, DUS3L, DUSP12, DVL2, DYNC2I1, DYNLL1, DYRK4, E2F7, EAF1, EAF2, EARS2, EBF3, EBF4, EBPL, ECD, ECE2, ECHDC3, ECM1, EEF1AKMT2, EEF1AKMT3, EEPD1, EFCAB10, EFCAB13, EFEMP2, EFHB, EHBP1, EHD4, EID2, EIF2A, EIF2AK1, EIF2B2, EIF3C, EIF3J, EIF4E3, EIF5A, ELAC2, ELL, ELP3, EMC1, EMC2, EMILIN3, EML6, ENO3, ENOSF1, ENPP4, ENPP5, EPB41L4A, EPHA2, EPHX2, ERAP1, ERAP2, ERG, ERMAP, ERO1B, ERP27, ERV3-1, ERVMER34-1, ESPNL, ESRRA, ESRRG, ETFDH, ETNK1, EVI5, EXD1, EXOC3, EXOC4, EXOSC6, EXTL3, FABP1, FADS6, FAHD1, FAM110B, FAM149A, FAM153A, FAM167A, FAM177A1, FAM178B, FAM221A, FAM228B, FAM47E, FAM47E-STBD1, FAM86B2, FAM89A, FANCM, FAR1, FAS, FASTKD1, FASTKD4, FASTKD5, FAU, FBXL8, FBXO7, FCGR3B, FETUB, FFAR1, FGFR1, FIGNL1, FKBP11, FLACC1, FLNC, FLT3, FLYWCH1, FMN1, FMN2, FMNL3, FN3KRP, FNDC7, FOXD4, FOXN2, FOXP2, FRA10AC1, FREM1, FREM2, FRK, FTCD, FTCDNL1, FTH1, FTSJ3, FXYD2, FXYD5, GAA, GADD45GIP1, GAL3ST2, GALC, GALM, GALNS, GALNT13, GALNT16, GALNT2, GALNT3, GALNT6, GANAB, GAR1, GATC, GBP3, GBP5, GCDH, GCKR, GCNT4, GCSH, GDAP1L1, GEMIN7, GET3, GFM2, GFRA1, GGH, GIN1, GINS1, GLCE, GLDN, GLIPR1L2, GLYATL2, GLYCTK, GNA11, GNB3, GNG10, GNL2, GNLY, GNMT, GNPDA2, GOLGA7B, GOLGA8N, GOLPH3L, GORASP2, GOSR1, GPATCH1, GPIHBP1, GPNMB, GPR108, GPR137C, GPR156, GPR180, GPSM1, GPX3, GREB1, GREM1, GRM8, GRSF1, GSDMD, GSDME, GSE1, GSTA1, GSTM3, GSTM5, GSTO2, GSTP1, GSTT1, GSTT2, GSTT2B, GSTZ1, GTF2H1, GTF2IRD2, GTPBP2, GUF1, GXYLT1, H3-3A, HACD4, HAUS4, HBG1, HBQ1, HBS1L, HDAC10, HDHD2, HEATR3, HES6, HESX1, HFE, HHIPL1, HIBCH, HIGD1A, HIVEP1, HLA-C, HLA-DMA, HLA-DOB, HLA-DQA2, HLA-DQB1, HLA-DQB2, HLA-DRB1, HLA-DRB5, HLA-G, HMG20A, HMGCL, HMGCR, HMGXB4, HMMR, HMSD, HOXD1, HPR, HRAS, HSD17B12, HSD17B6, HSDL2, HSPA13, HSPA1B, HSPBP1, HTATIP2, HYAL3, IARS1, IBSP, ICAM3, ICE2, IFIT5, IFITM2, IFITM3, IFNAR2, IFT122, IFT38, IFT80, IGHMBP2, IGSF5, IGSF6, IKBIP, IL10RB, IL12A, IL17RA, IL18R1, IL32, IL33R, INCENP, ING4, INPP5E, INTS1, INTS13, INTS4, INVS, IQCB1, IQCN, IQGAP1, IRAG1, ISYNA1, ITGA10, ITGAV, ITGB3BP, ITIH4, ITM2C, ITPA, ITSN2, IVD, JAKMIP3, JMJD8, JPH2, JRKL, KANK4, KANSL3, KCNAB2, KCNE4, KCNF1, KCNG4, KCNJ14, KCNK1, KCNMA1, KCNMB4, KCNN2, KCNN4, KCNS3, KCNT1, KCTD21, KDM4B, KDM5B, KGD4, KHDC1L, KIF20B, KLHL1, KLHL24, KLHL9, KLKB1, KLRC1, KLRC2, KLRC4, KLRG1, KNOP1, KNSTRN, KRI1, KRT81, KRTAP5-9, KSR1, KYAT3, L3HYPDH, L3MBTL3, LACTB, LAMA4, LAMC2, LAMTOR5, LARP1B, LARS2, LAYN, LCA5, LCA5L, LCN12, LCN15, LCN9, LCNL1, LDAH, LDHAL6A, LDHC, LDLRAD2, LEFTY1, LEKR1, LEMD1, LEPROT, LGALS9, LHPP, LHX2, LIAT1, LILRA5, LILRB2, LIMD1, LIN9, LIPT1, LITAF, LMBR1L, LMF1, LMLN, LONP1, LPAR5, LRP2BP, LRP4, LRPPRC, LRRC1, LRRC37A, LRRC37A2, LRRC61, LRRCC1, LRRIQ3, LRTM1, LSG1, LTK, LURAP1L, LY6D, LY6G5C, LY6K, LY75, LYRM2, LYRM9, LYSMD4, M1AP, MAEL, MAGI3, MALSU1, MAML1, MAMSTR, MAN1B1, MAN2C1, MAP1LC3A, MAP3K20, MAP3K21, MAP3K9, MAP4K1, MAPDA, MAPK12, MAPK8IP1, MAPK8IP2, MARCHF2, MARCHF8, MASP2, MC1R, MCFD2, MCM3, MCM8, MCMBP, MCUR1, MDFI, MED21, MED24, MEGF9, MEIOB, MEIS1, MEN1, MET, METRNL, METTL18, METTL27, METTL3, METTL8, MFN1, MGAM, MGAT5, MGMT, MGP, MGRN1, MICA, MIER1, MINDY3, MIPEP, MITD1, MKLN1, MKRN1, MLST8, MMD, MMP15, MMRN1, MMUT, MNS1, MOCS3, MON1B, MORN4, MPPE1, MPZL3, MRC1, MRI1, MRM2, MRPL1, MRPL19, MRPL21, MRPL35, MRPL58, MRS2, MRTFA, MS4A14, MSH4, MSRB2, MST1, MTARC1, MTBP, MTCH1, MTFP1, MTG1, MTG2, MTMR3, MTPAP, MTRF1L, MTRR, MUC20, MUL1, MVB12A, MXD1, MXRA7, MXRA8, MYADML2, MYBPC2, MYL3, MYO15A, MYO18A, MYO19, MYOC, MZT2A, NAALADL1, NAPB, NAPRT, NARS2, NAT14, NAXE, NBPF1, NBPF10, NBPF15, NBPF3, NCKAP1L, NCKIPSD, NDE1, NDRG3, NDUFAF1, NDUFAF4, NDUFAF6, NDUFS1, NEIL1, NEIL2, NENF, NF1, NIPA1, NIPSNAP3A, NKAIN1, NKD2, NKPD1, NKX2-8, NKX6-3, NLGN1, NLRC4, NLRP3, NME1, NME1-NME2, NME7, NMRAL1, NMRK1, NOC3L, NOL3, NOL9, NOMO3, NOP53, NOS2, NPHP3, NPHP4, NPIPA1, NPIPA5, NPIPB6, NPIPB7, NPIPB9, NPM3, NPRL3, NPW, NPY2R, NQO2, NR1D1, NR1H2, NR1H3, NR4A2, NRG4, NRGN, NRSN1, NRTN, NSA2, NSD1, NSMCE2, NSMF, NSUN2, NT5C2, NT5C3B, NTAQ1, NTPCR, NUDT14, NUDT2, NUDT4B, NUDT7, NUP107, NUP133, NUP43, NUP50, NUP54, NUP85, NUPR2, NUSAP1, NUTM2A, NUTM2B, NUTM2E, NWD1, NXNL1, OARD1, ODAD2, OGFOD3, OGFR, OLFM2, OLFML3, OMA1, OPN1SW, OPN4, OR2K2, OR2L13, OR2W3, OR3A2, OR7D2, ORC1, ORM1, ORMDL1, OSCAR, OSCP1, OSGEP, OSGIN2, OTUD3, OTX1, OXTR, P2RX4, P2RY13, PAAF1, PABPC1, PABPC1L, PACRGL, PADI4, PAH, PAPSS2, PARP9, PARVG, PATL2, PAX8, PAXX, PBLD, PBXIP1, PCBP3, PCCB, PCDH18, PCDHA10, PCDHA13, PCDHB10, PCDHB16, PCDHB7, PCDHGA1, PCDHGA5, PCDHGB2, PCDHGC4, PCLAF, PCM1, PCNX4, PDCD5, PDE1A, PDE6C, PDGFRB, PDHB, PDLIM2, PDLIM4, PDPK1, PDRG1, PDZD7, PDZD8, PEAK1, PENK, PEPD, PERP, PEX5, PEX6, PFKFB3, PFKL, PFN1, PGAP3, PGBD1, PGGHG, PGM2, PGPEP1, PHACTR1, PHB1, PHYHIP, PICALM, PICK1, PIEZO1, PIF1, PIGC, PIGN, PIGZ, PIH1D2, PIK3C3, PIK3CD, PILRA, PILRB, PINLYP, PITRM1, PITX3, PJA2, PLA2G12A, PLA2G4B, PLA2G4C, PLAC8, PLB1, PLCG2, PLD2, PLEC, PLEKHH1, PLEKHH2, PLGRKT, PLOD2, PLPP5, PLPPR1, PLPPR4, PLXDC1, PM20D1, PMP2, PMP22, PMS2, PNLDC1, PNMA8A, PNPLA2, PNPLA7, PNRC2, POFUT1, POGLUT2, POLE4, POLK, POLM, POLR1A, POLR1B, POLR2J2, POLR2L, POLR2M, POMGNT2, POMZP3, POPDC1, POU5F1, PPA1, PPA2, PPIE, PPIL3, PPIL6, PPP1R14B, PPP2R1B, PPP4R2, PPP6R1, PPP6R2, PPWD1, PRAP1, PRCP, PRDX1, PRG2, PRIMPOL, PRKAB2, PRKD2, PRKG1, PRKRIP1, PROCA1, PRODH, PROM2, PRPH2, PRPSAP2, PRR3, PRRT3, PRSS50, PSCA, PSMC3, PSMC5, PSMD13, PSORS1C2, PSPH, PTGFR, PTGR1, PTGR2, PTMA, PTPN13, PTPN20, PTPRCAP, PTPRN2, PUS10, PUS3, PVRIG, PWP2, PYROXD2, QDPR, QRICH2, QRSL1, RAB11FIP2, RAB11FIP3, RAB11FIP4, RAB26, RAB39A, RAB6A, RAB6B, RAB6C, RABGEF1, RAD51AP2, RAD51C, RAD54B, RAD54L, RAET1G, RAP1B, RAPGEF3, RASGRP4, RAVER2, RBBP5, RBL2, RBM12, RBM19, RBM20, RBM28, RBM44, RBM6, RBP1, RBP4, RBPJ, RCCD1, RCOR2, RCVRN, REEP2, REEP6, REN, RESP18, RETREG2, RFLNA, RFLNB, RFT1, RFWD3, RGMB, RGPD8, RGR, RGS20, RGS4, RHBDF2, RHBDL3, RHCE, RHD, RHOBTB1, RHOD, RHOT1, RINL, RIPPLY2, RMI2, RNASE4, RNASEH2B, RNF10, RNF123, RNF175, RNF212, RNF24, RNF39, RNF40, RNF7, RNGTT, ROGDI, RPA2, RPA3, RPAP1, RPIA, RPL12, RPL17, RPL28, RPL31, RPL36AL, RPL3L, RPL8, RPL9, RPS21, RPS23, RPS26, RPS28, RPS7, RPUSD3, RRAS2, RRM1, RRP15, RSPH10B2, RSPO3, RUFY4, RUMY3, RUVBL2, RWDD2B, RWDD3, S100A13, SACK1H, SAMD5, SAMD9L, SAYSD1, SCAF4, SCAMP2, SCAP, SCGB2B2, SCO1, SCRG1, SCRN2, SCUBE1, SDF2, SDF2L1, SEC14L6, SEC22C, SELENOO, SELENOV, SELL, SEPTIN12, SERF1A, SERHL2, SERPIND1, SERPINF2, SETD4, SETD9, SFTPC, SFTPD, SFXN4, SH2D7, SH3BGRL2, SH3BP5, SH3PXD2B, SHANK2, SHFL, SHMT1, SIGIRR, SIGLEC11, SIGLEC14, SIRAL2, SIRPB1, SKA2, SKAP2, SKI, SKIC2, SKIC3, SLC16A8, SLC18A1, SLC1A7, SLC22A31, SLC25A10, SLC25A24, SLC25A26, SLC25A27, SLC25A39, SLC25A41, SLC25A51, SLC27A5, SLC27A6, SLC2A11, SLC2A6, SLC2A8, SLC33A2, SLC35A1, SLC38A1, SLC39A12, SLC40A1, SLC44A3, SLC45A2, SLC4A11, SLC4A8, SLC67A1, SLC7A9, SLC9A3, SLF1, SLFN13, SLFN5, SLFNL1, SLN, SMC2, SMDT1, SMG7, SMIM19, SMIM8, SMTNL1, SMURF2, SMYD4, SNAP23, SNAP29, SNAP47, SNCG, SNORC, SNRK, SNRNP200, SNRPA, SNRPC, SNUPN, SNX15, SNX16, SNX17, SNX19, SNX20, SNX31, SOHLH2, SOX2, SPAG17, SPARCL1, SPATA20, SPATA31H1, SPATA7, SPATC1L, SPDEF, SPDYE6, SPEF2, SPG7, SPPL2C, SPRR2A, SPSB2, SPTBN1, SPTBN4, SPTBN5, SPTSSA, SRA1, SRP72, SRPK1, SRR, SRRM2, SRSF9, STAG3, STAP2, STARD10, STK31, STK35, STMN4, STMP1, STON1, STRADA, STRC, STX19, SUCNR1, SUGP1, SULT1A1, SULT1A2, SULT1C2, SUMF2, SUN3, SUOX, SUPT3H, SUPT7L, SURF1, SVBP, SYCE1L, SYCE2, SYCP2L, SYMPK, SYNE3, SYPL1, SYS1, SYVN1, TAB2, TAC1, TAF10, TAF1A, TAF1C, TAF4B, TANC1, TAPBPL, TAS2R14, TAS2R4, TBC1D2, TBC1D26, TBC1D7, TBL2, TC2N, TCEA3, TCF19, TCF24, TCFL5, TDRD5, TDRD6, TDRD9, TEAD2, TEN1, TESMIN, TEX261, TFB1M, TFIP11, TGFA, TGOLN2, THAP5, THBS3, THEM4, THEM6, THNSL2, THOC3, THOP1, THSD4, TIGD6, TIMM10, TIMM13, TIMM23B, TIMM44, TIMP4, TIPARP, TIPIN, TIPRL, TKT, TLE4, TMA7, TMC4, TMCC2, TMCO6, TMED1, TMED9, TMEM102, TMEM139, TMEM14A, TMEM151A, TMEM171, TMEM176A, TMEM176B, TMEM205, TMEM216, TMEM220, TMEM229B, TMEM244, TMEM260, TMEM39A, TMEM50B, TMEM59L, TMEM80, TMEM8B, TMEM98, TMIGD2, TMPRSS5, TMX3, TNC, TNFAIP1, TNFRSF10C, TNFRSF18, TNIP3, TNK2, TNRC6A, TNS2, TOGARAM2, TOLLIP, TOP1, TOP3A, TOP3B, TOR2A, TP53AIP1, TPBG, TPM2, TPMT, TPP1, TPPP, TPRG1L, TPSD1, TRAF1, TRAIP, TRAPPC12, TRAPPC4, TREX1, TRIB3, TRIM13, TRIM21, TRIM32, TRIM4, TRIM45, TRIM56, TRIM58, TRIM65, TRIM66, TRIM9, TRIP4, TRMO, TRMT11, TRMT61B, TRPM1, TRPM4, TRPS1, TRPT1, TRPV2, TRUB2, TSGA10, TSPAN11, TSPAN15, TSSK6, TST, TSTD1, TTC12, TTC19, TTC21A, TTC23, TTC3, TTC32, TTC38, TTF2, TTLL12, TUBA1C, TUBG2, TUFM, TULP2, TULP3, TUNAR, TVP23B, TWF2, TXLNB, TXN, TXNDC16, TXNL4B, TYK2, TYW1, TYW5, UBA6, UBALD1, UBAP1L, UBE2E3, UBXN2B, UBXN6, UCHL3, UFSP1, UFSP2, ULBP2, ULK4, UNC50, UNC5CL, UPK3A, UPK3B, UPK3BL1, UQCC6, UQCRFS1, UROS, USP13, USP15, USP30, USP36, USP40, USP47, USP6, UTP4, UTS2B, VAC14, VAPB, VARS2, VASN, VAT1, VEZF1, VHL, VILL, VIP, VN1R1, VPREB3, VPS11, VPS28, VPS53, VPS8, VPS9D1, VSIG10L, VSTM2B, VSTM4, VSX1, VWA5B2, VWDE, WARS2, WASHC2C, WASHC3, WASHC5, WASL, WBP11, WDR11, WDR12, WDR18, WDR43, WDR6, WDR97, WDSUB1, WFDC3, WFIKKN1, WFIKKN2, WIPF1, WNT10B, WNT3, XKR9, XRCC1, XRRA1, YARS2, YBEY, YEATS4, YIPF5, YIPF7, ZBP1, ZBTB18, ZBTB46, ZC2HC1A, ZC3H15, ZC3HC1, ZCWPW1, ZDHHC11, ZDHHC24, ZDHHC6, ZFAND4, ZFP37, ZFP69, ZFTRAF1, ZGRF1, ZIK1, ZMYM5, ZMYND19, ZNF100, ZNF117, ZNF124, ZNF138, ZNF160, ZNF17, ZNF175, ZNF177, ZNF19, ZNF208, ZNF212, ZNF23, ZNF254, ZNF257, ZNF266, ZNF273, ZNF304, ZNF320, ZNF333, ZNF385C, ZNF385D, ZNF391, ZNF398, ZNF404, ZNF410, ZNF415, ZNF419, ZNF423, ZNF461, ZNF470, ZNF473, ZNF486, ZNF488, ZNF496, ZNF500, ZNF506, ZNF513, ZNF514, ZNF517, ZNF528, ZNF550, ZNF559, ZNF577, ZNF589, ZNF607, ZNF620, ZNF626, ZNF641, ZNF653, ZNF655, ZNF680, ZNF717, ZNF718, ZNF738, ZNF749, ZNF77, ZNF789, ZNF83, ZNF84, ZNF845, ZNF850, ZNF853, ZNF880, ZNF93, ZNG1A, ZP3, ZSCAN29, ZSCAN31, ZSWIM7, ZXDC
Column: 41386_2021_1023_MOESM7_ESM.xlsx-Table_S7b-Table_S7b_S-PrediXcan_results_Amygdala
Caption: found that 194 genes were significant in one or more brain tissue annotations (Table **S7a**)  STable7

Paper: PMC8357785 (part 2 of 7)
